Source: Rummagene, which extracts columns of genes from supplementary tables. Genes are given as human symbols even where the study used another organism, and not in the table's order.

Genes (15): ATP8A2, BDNF, CCL2, CCL3, CCL5, CCL7, CXCL12, CXCL5, PF4, TFPI, THBS1, TIMP1, VEGFA, VWF, WDTC1
Column: v1.xml-Table_2-Name_1

Paper: PMC6894505
